Paper: PMC10326745
Source: Rummagene, which extracts columns of genes from supplementary tables. Genes are given as human symbols even where the study used another organism, and not in the table's order.

Column: mmc9.xlsx-mRNA_protein_common_diff_gene-Table_S9_Genes_differentially_expressed_between_subtypes_both_at_protein_level_in_our_dataset_and_at_mRNA_level_in_the_public_dataset
Caption: Supplemental Table S9
Genes (24): PRRC2A VAMP2 FAF2 AGFG1 GIGYF2 TMPO U2AF2 TCOF1 ATXN2L TMSB10 TCF25 ELAVL1 NUP153 SBNO1 KDSR TMSB4X EGFR CTCF SMAD2 DSP SCAMP4 RPL36AL EIF1AX RANBP2
